Paper: PMC11894329 (part 1 of 3)
Source: Rummagene, which extracts columns of genes from supplementary tables. Genes are given as human symbols even where the study used another organism, and not in the table's order.

Column: mmc2.xlsx-DEGs_G4vsG2-ensembl_gene_id
Genes (2268): TIMP1, VPS53, FER1L6, UBE2L6, SLC35G2, BTG3, TEDC1, SCN1B, TRIM52, SEPTIN2, CORO1C, RNF114, RNFT1, SAMD5, JMJD1C, ABLIM1, ANKRD26, IFITM1, POLR3B, TRIM21, PCBD2, LCN2, CTPS2, DCTD, FKBP11, THEM6, HNRNPK, RMDN3, ZBED1, CFL1, RRAS, MNT, FXN, RPS29, NOC2L, TBC1D17, TRIM59, DIS3, TRIM27, LGALS3BP, CLIP1, RNF10, TOM1, ZNRF2, NDRG2, PIGW, PROS1, TESC, ITM2B, SCGB2A1, SPIN4, MACROH2A2, ITPKC, DPM3, SUPT7L, NVL, PSMF1, BMAL1, FOXD2, DHRS1, TSC22D2, DET1, EBI3, PAFAH1B2, LPCAT1, BRCA1, ENDOG, ATP11A, ATAD3A, TSPAN7, TOMM40, RPL21, HID1, SMS, B4GALT2, VPS35L, NFKBIE, CD70, GAR1, CFD, HNRNPA2B1, TRAPPC6B, RMDN2, UCK2, ANXA5, TTC9, MRPL19, FAM174A, PCDHB2, KDM5A, NUDT16, MMAB, MRPS9, TNKS2, RICTOR, EWSR1, RNASET2, PEX39, PPP1R3D, COL1A1, JCHAIN, SACS, MOAP1, MAN2A1, RPL6, ANKS6, PRRX2, PRPF3, TMEM205, UBQLN1, COMT, RASSF8, TMEM33, PRDM1, PCGF2, MAGI1, AIRIM, ALDH6A1, EPS15, KITLG, RNF19A, ATP6V1G1, FNBP1L, NET1, STXBP3, CHST11, DUSP14, DAP3, PPP3CC, APOLD1, CASP3, ATMIN, DNASE2, ATP5F1C, PRKRIP1, EBPL, SMIM30, MRPL53, CHCHD5, LYSMD1, HSPA8, B4GALT1, GPRIN2, DNMT1, CDK13, CYP1B1, FAIM, ROCK2, CMAS, PNMA1, DCTN3, INTS9, SRSF1, TUT7, IFT25, SNRPB, ZNRD2, CBY1, PIERCE2, LRRK2, PDF, SGCB, UBE2C, EBNA1BP2, EIF2B3, YWHAG, CKAP4, LNPK, CTSF, MLH3, TRMT10C, FTO, TROAP, ATE1, PRR5, CAPG, AKIRIN1, GATM, GPT2, C6orf62, FDXR, LTN1, EBP, NAV2, PQBP1, EDEM2, ARL6IP4, RABGAP1L, TMEM184C, KRR1, TRIP12, TARS2, SP110, TMED7, WTAP, CST2, SERPINB9, NEK7, RABL2A, PCLO, DENND5B, APOL6, FXYD3, FAM50B, HDGFL3, PPFIA1, SPINK7, HMGB3, RIOK3, NAXD, PPP5C, ABCD4, DYNLT3, TREX1, ACTR6, RSAD1, ZBTB41, BABAM2, PTS, CCDC174, CHFR, C1orf56, BAMBI, TBL1X, KIAA1328, TTC39C, PPP3CA, ACAP3, ALKBH6, FKBP10, SLC30A4, VRK3, ACTR3B, PSMB4, NCOR1, KCTD1, FNTB, RBBP9, HNRNPR, HNRNPAB, ABCB10, PDS5A, BDP1, CAP1, NFKB2, RSBN1L, ZSWIM6, TMEM259, NELFB, RP2, HMGA1, FDFT1, CDS1, GDAP2, NUP133, SPIN3, EIF4A3, OBI1, GLG1, RNF168, COQ9, EFNB1, REG1A, TMEM263, NSMF, ERO1A, SDHB, FEM1B, AKAP11, PLAUR, ATF3, ATXN1, NAA35, ZCCHC8, PDIA5, PIK3CA, CEP19, EIF2AK1, RNF187, UBL4A, ELAVL1, SYNGR2, NPIPA1, ILKAP, NAA25, ICA1, ALAS1, CNOT2, SOX4, MIB1, PNPT1, WASHC4, DTYMK, WDSUB1, CPLANE1, CA8, HERPUD2, ZNF487, CCZ1B, COX6C, CDK5RAP1, FGD4, CPD, GSTA1, PTPRJ, CLDN12, BOD1, FRYL, TWF2, QPCT, PINK1, HSPA12B, RWDD3, IKBKG, PABIR2, NOXA1, RASA3, FXR1, PET117, RALGAPA1, BLOC1S6, PEX7, STX5, MAP2K1, R3HDM4, SMKR1, CSNK1A1, SULT1A3, GON7, RBM14, SERTAD2, SPATA7, FAM131C, ACAD9, PTEN, CSNK2A3, CHAC2, PPP1R14B, RASSF7, NFKBIA, UBTF, CEP120, ZNF691, TLR1, CBLL1, GNA13, TBC1D4, XBP1, AGPAT2, LDLR, GDPGP1, AKT1S1, ZNF396, SPARC, ENTPD6, SNRPB2, MRPL49, SGF29, DGKH, TIAL1, GOLGA8B, CCDC71, RTTN, FAM171B, ATP6V1C2, SLC23A2, ATP5F1A, FAM24B, COL5A2, DNAJA3, RMC1, LDLRAD3, PAK4, PRPS1, GAS2L1, STX12, TBC1D20, C15orf61, AP5Z1, IPO7, UTP25, BLOC1S3, PPFIA3, GTF2H2, SLC51B, RPL22L1, HDAC1, CAPRIN2, GAST, N4BP2, NCOA2, CD47, PDCD2, SELENOO, TPP2, CC2D2A, MTX2, DNAJC17, MRPL10, GNAI1, CAVIN2, SLC2A4RG, CHD9, HKDC1, RCAN3, ZC3H4, ZNF449, MAPK1IP1L, ZDHHC5, RDH11, ADAM15, LCLAT1, UBA1, AKIP1, IFITM2, RAB40C, RAD21, MYDGF, EMG1, ANKRD13A, VAT1, ALKBH3, RHOQ, FAM8A1, KXD1, SH3BGRL3, FOXK1, AUH, ZNF175, UCKL1, SNX22, SLC30A1, PLPP3, EAF1, PITPNB, TMBIM6, LDHD, DMXL2, TOP2B, TADA3, TOR1AIP1, DPY19L2, TSPYL1, PTPN3, SCAMP2, MID1IP1, ZNF286A, CASTOR2, GLYCTK, MLLT3, PRODH, KNOP1, EXOC6, STRIP1, RAB11B, KCNJ2, NDUFA9, CRYBG3, H3-3B, FGFR2, OSBPL11, CHMP1A, MAOA, COA8, NUDT19, PDXP, STAM, BRI3, GFOD2, LKAAEAR1, ADAT1, PCSK5, AIFM1, KRT10, ZRSR2, G6PD, NACC2, MDH1B, RUMY1, CDH1, NEK1, RETREG2, MIIP, MYO5B, SHCBP1, SRP9, NUDT15, ZNF664, SLC7A11, HSCB, TYW2, ZNF605, R3HDM2, NT5DC2, MACROD1, U2AF1, PPIL3, TAF10, USP9X, IPO8, ACY1, F2RL1, MPV17, DHRS3, QPRT, PPP2R2A, POLE3, NHP2, CYP4F11, AIFM2, ACAP2, FKBP9, PDE4DIP, STMP1, CRYZ, BIRC7, S100A3, RUMY4, BTBD3, IL23A, CCNE2, CBX6, ARSK, GAPDH, DSG2, AGO1, PMAIP1, KIF21A, GC, ARSB, CAMKMT, RPRD1A, UBQLN4, TM2D3, CYTH2, UGDH, PYCR3, LEMD2, ARSD, CYB5D2, NRP1, CCDC74B, CD99, ARSG, PHACTR2, PROCR, SNRPG, TPRG1L, MAPK8, CLDND1, PIGR, PSMA5, H6PD, GLB1, SLC48A1, ZBTB49, SEC61A1, TCIRG1, PCBP2, NHLRC3, TMEM128, EFR3B, RIMOC1, PLAT, CCDC136, MEIS3, LACTB, TUBG2, CAMSAP2, SYNGR3, HMCES, PTPRD, ANKRD40, APOL2, ESYT2, FBXO5, EDEM1, HEXB, PPP4C, HEATR5B, SUSD1, FIG4, RFX3, GPD1L, DLG3, LRP3, UGT1A9, SGCE, MPV17L2, HS3ST3B1, ATP6V0A1, TRAPPC10, TFAP2A, ARCN1, C11orf68, CEP170, PUM2, GTF2E1, APC, RPL18, CRISPLD2, C5orf15, UHRF2, KPNA3, SLC35F2, CACUL1, MBNL1, TAFAZZIN, DST, BICD2, TBCC, SDHD, CD151, DIMT1, AKAP12, EML1, FUT4, SCYL2, SERINC1, IFIT3, GEMIN6, SDHC, CDR2L, TEAD1, ACKR3, DCAF6, C1orf174, RTN3, SMN2, EIF3B, DDIT3, ATP5MC3, PPDPF, EEA1, COPA, VPS72, MARS1, FAM89B, CLIP4, MORC4, DYNLRB1, NHLRC2, AEBP2, PLCD4, SEM1, HSPA1A, PELI1, ANTXR1, HEATR3, UTRN, UBE2M, IVD, MIER2, XIAP, MALL, EXOSC4, IFITM3, KLF3, GABRA5, TUBG1, CASD1, CENPK, BABAM1, FAM168A, TIMM29, MAP3K2, RHBDD1, NIPSNAP1, NPAS2, TSR2, IL15RA, YIPF1, JPT1, VWA1, MAP3K21, FKBP5, TOGARAM1, UTY, IMP4, ATP23, MAPK6, DICER1, MIF, RBBP7, PCSK9, ENTR1, SLC25A36, HEXIM1, NUBP1, NBDY, DIPK1B, TRIM69, GOLGA6L9, NSFL1C, ECHDC2, TMED7-TICAM2, HTD2, IQCH, CHGA, DENND4A, RALGPS2, FHIT, ANKRD36B, VLDLR, ZDHHC13, ATP6V0C, EIF3F, IFIH1, TLE4, XPC, BRD8, ITPR2, EEF2, SFN, CENPM, RASSF3, FRK, ABHD14A-ACY1, MOCS2, KCNN3, CEPT1, HDIP1, NDUFA1, PCGF1, RPS15, H2AZ2, PEX11G, CLEC19A, PEX1, LAGE3, FIP1L1, NDUFC1, JMJD6, ZNF668, ARL5B, TMEM150A, PIAS4, CDC7, ADAM19, TCTN2, SMIM31, GSN, TRAPPC6A, QTRT1, QDPR, BCAT1, XTBD1, SCFD1, EFHB, SLC38A6, CLK3, PLSCR1, THOP1, RTL8A, MRPL16, ITGA2, TRMT1, HDGF, C21orf58, KCNK5, PIGO, SMAD4, SH3GLB2, DRC4, OGT, IFNGR1, SON, ADH1B, TOB1, SLC25A45, GIPC1, SLC25A14, ZBTB43, FBN2, SPEF1, PMM1, CCL2, ERH, POP7, SBF2, GOLGA7, FUCA1, BICC1, NIT1, SVBP, UBE2T, TMEM238, AVEN, ABCC1, CHPF, MIER3, HADHA, PRMT3, TRIM31, ETV3, ST8SIA4, GSK3A, CETN3, TMEM35B, ANXA10, CHIC1, ATRAID, ELF1, SVIP, MTREX, TSPAN15, ATPAF2, CLMP, CKS1B, GALNT18, JUND, SNX3, FAT3, MRPL2, PPP2CB, MISO1, TKT, PNO1, CKB, H2AC20, LETMD1, CACNA2D1, GTF2H2C, AMPD2, VPS35, CINP, MYO9A, MBD2, MFSD1, AKAP10, RPL29, TXN, NUTF2, B9D2, ETFB, KLHL28, COL1A2, EFNA5, NTAN1, MYO10, DLC1, TMEM14C, FBXW5, TWIST2, CRACR2B, SAMD9, PDE6D, SRGAP2B, COPS7A, UGP2, SLC27A2, METAP1, CREB1, SNRPC, UNC50, SLK, FAM111A, NDUFV1, NFKB1, CCNT1, CPTP, NUDT8, ABHD3, TOP6BL, EXOC7, KBTBD3, KDM4B, FBXL4, DNAAF2, RABGEF1, CTNNAL1, MGAT2, ZBTB11, CCNY, PDIA4, PDK4, DIAPH3, PRDX3, QSER1, LY96, NR0B1, WNT7B, CTU1, IDH3G, ABHD17B, MTCL1, BCL10, TMCC3, ITSN2, AKR1A1, P3H1, CHGB, USP34, GATAD2B, TSPAN1, TOPBP1, FEN1, PHEX, OTULINL, SLC7A6, SRSF5, SULT1A4, CEP295, FCHO1, IL1R2, CSF1, MTUS1, FGD6, ANKRD33B, RRAGD, ARL6IP6, RCOR1, FSTL3, RSRC1, ZBTB7A, SLC18B1, DCK, GSR, ARV1, PDIA3, ARL4D, RIN1, PIGA, CDK20, IFI6, FUOM, PDCD6, HYAL4, GXYLT1, RAB7A, SLC25A46, S100A8, CFAP263, RIF1, ZBTB35, CALD1, BIRC3, DBR1, SSH2, AP2A1, SRSF8, BID, PTBP3, RCHY1, CYSRT1, MOB2, SUMF2, GM2A, NUDT4, STXBP5, VPS37B, HERC3, PRKACB, CDK2AP2, RNF130, FH, SGPL1, S100A11, SHMT1, TPMT, CCNQ, GIGYF1, PHF14, KCNK6, TRIB1, RAD54L2, ARHGEF12, NUAK2, SMN1, ZDHHC4, MED28, DENND6A, TSPAN12, QNG1, SLC71A1, NDUFB4, MARCHF5, ANAPC15, CSNK2A2, SLC39A11, FAM217B, EVA1B, RABEP2, SNF8, DEFB1, MCEE, EDC3, F2RL2, LYST, ISG15, TMEM45B, RILPL2, TMEM126A, RCAN1, SOCS7, SERPINB6, VSIG10, LMO4, ANKRD28, PKMYT1, ALDH3A1, SLC15A4, LYSET, CARMIL1, CD59, SDHA, PIP4K2A, NOC3L, TM4SF18, ARL16, SEC24B, MAPKAPK5, HP1BP3, CAPZA1, TMEM121, HSPA4, YWHAQ, SEC24A, HELZ, SPTY2D1, CDR2, F8A3, GOLM1, TGDS, FAM89A, AP2B1, COL3A1, TFPI, ARHGEF10, LIPA, DDTL, IGFBP1, LAPTM4A, CANT1, BMP4, PLIN2, H2BC21, INSR, LIPH, ETHE1, INO80E, PF4, SLC3A1, THAP1, TINF2, ZNF585A, COPZ1, NBEAL1, RPL23, FIBP, FKBP8, DCTN2, CLOCK, STRN4, MLF2, MORC2, ZNF280B, PRKAB1, CRTAP, MTMR9, CAVIN3, TGFB1, DMAC2, PPP2R3B, C1orf35, ERAL1, PIGG, EFCAB7, PSAP, SHKBP1, REV3L, LPCAT4, MNX1, PPP6R3, BAK1, PPIB, TTC23, APOBEC3C, MUC3A, PITPNA, GPR137, RSPO3, CRMP1, ATAT1, FNDC3A, CHN1, TIMM21, SLC25A5, CREBL2, ETFDH, DAZAP1, RAD23A, COX6A1, VGLL3, MCCC2, RAPH1, RIGI, AJUBA, HPF1, ZNF490, DNLZ, CDK5RAP3, CNOT6L, NMU, PRNP, ZNF770, MAD2L1BP, DECR1, NKX3-1, PREPL, CAMK1, CCS, SLMAP, TMEM41B, SAP130, SRSF9, NPAT, MECOM, TMEM248, JOSD2, SLC2A12, DPAGT1, MCOLN1, CCDC51, DCTN5, VTN, PHF20L1, AIP, ACYP2, APH1A, PNMA8A, AHR, RAP1GDS1, DTD1, MVD, ALX1, MXD4, SDSL, TECR, SERPINB1, TMED4, SIRT1, PKN1, AKR1B10, UBIAD1, BRD3, LRRC59, MBOAT4, ADAP1, TK2, GRB14, VPS18, HSBP1L1, CPE, SPTSSA, EMC4, MID1, NIPAL3, CAVIN1, EPM2AIP1, HDLBP, H1-3, DBN1, SRGAP2C, GNL3L, ZNF576, SPAG9, EEF1A2, PSMB8, NR2C2AP, CCDC125, MXRA7, BLOC1S4, HSPB1, USP22, BUD23, ACAD8, PUS7, EXO1, SET, APOBEC3B, MISP, ECT2, CIMIP6, PEG10, PSD, EIF2S3, WDR76, CXCL2, KYNU, ARF1, HERC1, ADIPOR2, SRC, UBN2, SDC4, LTO1, BRD10, NF1, TCIM, CNEP1R1, TRMT2A, ZFAND2A, B3GALNT2, RNF14, PHLDA3, MPV17L, EIF3L, PITRM1, CXCR4, CCDC186, DCPH1, ACBD3, FGFBP1, STEAP1, MYL12A, COX5A, UBA2, SDHAF3, FER, SAMD4A, PPTC7, SPACA6, AQP3, NDUFAF3, ARHGAP1, UHMK1, SSR3, OSBPL6, RSL1D1, HOMER3, CENPQ, ESRRA, PKIB, RPS6KA3, GEMIN5, NOB1, G0S2, OSBPL8, MDH2, COP1, ADH1C, AFTPH, MYBBP1A, ERICH1, MSX2, B3GNT7, PPWD1, FNIP2, SNRNP25, LAMTOR2, MPZL1, FXR2, CCDC61, MOSPD3, HNRNPH1, MRPS31, TGFB2, SMARCD2, PARD6B, AP1S1, UBE2Z, UBE2A, TTC32, GADD45A, ARHGEF3, EIF3K, PDK2, CHP1, RFX7, WNT3, ERN1, CDK12, ZNF644, LRIF1, GADD45G, SWSAP1, CYB561, SGMS2, NHSL1, CLTC, SYCP2, VCPIP1, PPP2R2D, CDIN1, TZMP1, OGFOD2, NUDT7, CELF1, OSGIN2, MYC, WWOX, TTC17, CDK9, PHIP, NOL3, SPRED1, PLCD1, RAB10, GALNT5, PMPCA, YOD1, ATXN7L3, TMEM74B, BCL2L1, POLR3H, PDHA1, LRIG1, WNK2, NR5A2, RRP36, GDI2, TMTC2, MRPL33, ZNF148, ENTPD4, ZC3H12A, HSD17B10, MPHOSPH9, NRCAM, PJA2, KHDRBS3, GNPAT, MITD1, CDKN1B, ASS1, CHLSN, MIDN, CSTA, ANXA2R, SERINC2, PCDH9, STMN1, PLA2G4A, SFT2D2, ZFYVE21, TRPM7, SND1, CEBPD, C9orf40, CCT6A, MFSD2A, LIFR, GPR160, COX8A, SLC41A2, CEBPB, ERICH5, SRRT, NACA2, DNM1, RARB, CNNM1, EIF2AK2, THAP11, CRLF3, FMC1, SARAF, OIP5, SLC38A2, ERGIC1, AMOTL1, PHPT1, ZNF672, SELENOM, COPS2, KAT6A, ARPC1B, VOPP1, RAB3D, TMEM50A, OMA1, HACE1, CRYL1, ZNF678, TMBIM1, ARHGEF38, CALM2, CPT1C, EEF1A1, PGK1, LPIN3, LGMN, GOT1, H3C2, TIMP4, NOP16, CSNK1G1, AADAT, SRI, MAFF, FBXL12, HNRNPL, PM20D2, MTPAP, LSM7, BIRC6, AKAP8L, AKT1, PHYH, CD74, EMD, SNRK, CSNK2A1, NDUFB3, JUN, PTGFRN, UBE2Q2, GOLGA5, RANBP2, LOC128125822, MRAP2, PVR, CHMP6, PSME1, RTN2, TMEM135, WDR20, FKBP2, GGH, ERBIN, PFDN1, PGC, PUS3, SLC25A33, MIGA2, FHIP1B, CERK, TRPM2, WSB2, PARVB, TTC39B, SRD5A3, LYSMD4, STXBP1, MAPK12, ABHD17C, ECM1, CRYAB, HEMK1, NR4A1, HINT2, SLC17A5, GNB2, USP31, ECI1, RCC1, RFC1, CMTM8, MAGEH1, SLC4A7, DDX19B, RAB2B, GPAT3, KIF18A, NDUFS8, AAMP, HECTD1, RNPEPL1, SLC35F6, ERCC5, COX7B, UBA5, CLCN6, ACTR5, TMEM141, IREB2, EFNA1, ANAPC7, NOL7, QPCTL, DYNLT1, LRP6, RUFY1, HABP4, RARRES1, SNRPE, SMCHD1, BTBD1, TMEM11, PPP1R3C, TSC22D1, BPNT1, ZMYM2, ZRANB3, SPATA6L, DHODH, ZNF24, RBM17, SLC16A3, SKP2, LEMD3, PNPLA2, PUS7L, ZBTB21, ARL10, PYROXD1, BOD1L1, RHCG, TXNIP, SLC1A1, TAOK1, HLA-F, HIGD2A, USP53, TLNRD1, IRS2, RBM42, SNCA, KRTAP4-1, USP13, CXCL14, TRIP11, ECH1, HSPA2, ZNF383, PRMT9, TMEM69, ZBED6, ENO2, AEN, UBC, RPS18, MMGT1, PHF19, ANKRD36C, CENPS-CORT, CCDC142, METRN, MEX3C, GNG12, PPP2R5A, BRF2, TMEM98, UGT2B7, C8orf82, CDK7, SIRT2, DNAJC3, CCDC71L, HSP90AB1, CNPY3, ZMAT2, HNRNPA0, ABCA1, WDR62, PXN, DUS1L, TMEM37, PWWP2A, SPRY1, TMSB4X, ADD2, DGLUCY, CPEB2, MVK, WAC, BAG3, CYC1, SYNGR4, WDR83, EIF2S1, CNIH4, CEP350, PTP4A1, COQ6, ITGAV, ZC3H6, OSGEPL1, DVL2, PPM1A, DYRK2, NFATC1, PAIP2B, BCKDHB, SERINC5, ZYG11B, CLCN7, MESD, CASK, IGFBPL1, LETM1, UBE2S, UAP1, TMEM243, GLTP, DTNB, SKA2, PSMB2, TFG, HIKESHI, FBXL20, UBP1, TMEM230, PFN1, KGD4, MAN2B2, CD46, GDI1, MRPS24, TRIM45, CCDC88A, ITGAM, CLPTM1L, COQ10A, THAP2, ZSCAN5A, OGA, BORCS6, PER2, PLEKHB1, C6orf52, RPS3, CHRAC1, NUDT11, TRIM3, PCBP4, COXFA4, ABHD11, ASCC3, KLK10, ICE1, CCL26, OTUD3, NAPEPLD, VPS54, SMDT1, POLR2L, UQCC4, PRICKLE3, MET, ARL8A, THRB, F13B, LCMT2, NR2F2, CYB5R5, RBFOX3, FAM241A, FGF2, CLNS1A, CARM1, EPS8L2, NGLY1, DGUOK, CASP2, GALNT12, VASP, MAIP1, LMO7, F5, ISOC1, HEG1, DENND1A, TRAIP, KRTCAP2, RTL8C, RPL18A, POLR1F, KIAA2012, CTNNB1, FXYD5, CDCP1, FTCDNL1, ARID5B, FAM107B, NMI, SLC25A10, HOXB7, LDAF1, RANBP3, PLSCR3, AHSA1, VPS13C, CTBP2, PMF1, URI1, KCTD18, MIGA1, QTRT2, DUSP5, UGCG, TOR1AIP2, THRAP3, PSMA3, EMC7, NSUN2, ATP2B4, GOLIM4, PLK4, OTUD4, DLG5, MIPEP, MAP3K4, RIMKLB, CLASP2, RMP64, C6orf58, CETN2, C1S, RTF1, ZIC5, PPIL1, EI24, SEMA3B, H4C15, HIPK1, DOLK, ARMC1, PDZD8, KBTBD11, SULT1A1, TIPIN, RBBP8, TMSB15A, CTSV, THAP4, RAB5C, DAB2, SMIM29, DDT, CD24, CCDC28A, SLC46A3, MINDY2, IST1, CBX4, PLCXD2, HSPE1, TTR, RASSF6, AP3S2, GATAD1, OAZ3, TTC9B, GNPTG, EIF4H, C5, C8orf48, MPP3, SNRPN, IPO5, APBB3, RANGRF, EDARADD, PES1, VPS37D, ATP11B, NARS2, VAMP7, IP6K2, MANF, MRPL44, B4GALT6, ARFGAP1, MBOAT1, TMEM134, PECAM1, CDKL5, TMEM179B, C12orf75, PI4K2A, LSM12, IFI27, SMCO4, MRPL32, ANGPT1, AURKB, MCRIP1, C2orf76, ARPC4, PPP1CC, PIK3CB, LMBR1, WDR54, DGCR6, ANKRD50, TRMO, SDF2L1, AMBP, ID1, ANXA3, POLR2F, FOXO3, BPHL, EBAG9, AAR2, PLP2, LAMP2, SAA1, L3HYPDH, CTSC, FSCN1, DHRS7, PKN2, ABI1, PSMC4, MTHFD2, NBAS, SNRNP35, NTPCR, MBD3, RGS9, BBS9, MARCHF6, LGALS3, CYB5A, MTFR1, RAB8A, CCNE1, UCN, FEZ2, SFXN1, GABARAPL1, PITX2, PITX1, RAET1E, TRPC6, FBXO44, NDUFS7, GEM, EID2, SGMS1, PTPDC1, MAGOH, PAFAH1B3, SIRT6, ABHD4, ANP32E, KIFBP, TFDP1, GOLGB1, EDA2R, PSENEN, AGTR1, KRT80, ACSL5, VPS52, U2AF2, MYOM2, MANSC1, B2M, TRIM16, RELL1, GAS6, HK1, ZNF292, ZNF444, THOC7, SART1, ACOX2, ABHD17A, CD14, PARP1, PDK1, C1QL3, SPRYD3, RTKN2, DUSP7, AKT2, APIP, DOCK7, ACSM3, CCZ1, CHPF2, DUSP12, SAMTOR, ZNF273, POLRMT, PRAME, SEC14L2, CPNE3, CTNNA1, MOB1A, FAM234B, XPNPEP1, CNTNAP3B, STK39, EEF1D, FBXO36, TNPO1, PAWR, ADD3, CLUH, STIM1, AVL9, ENSA, WDR4, GEMIN2, INTS2, ANKRD39, PICALM, SENP2, MRPL30, TPRKB, ATP5F1D, TTC4, MRPL39, RELA, NKIRAS1, SDC1, SENP5, PGP, CHMP1B, SRPRA, SPX, ZBTB34, PTPA, CYBRD1, ARFGEF2, IARS1, MED11, RPL7A, RNF167, HAGH, C4orf46, GALNT11, BACH1, MANBA, ASAP1, RMND1, KLHL29, CDADC1, CBR3, ASF1B, TRNP1, OARD1, MTERF3, GORASP2, MTLN, NKRF, CFAP298, SMIM20, ZNF217, CST1, SLC38A10, DOCK5, NPTN, SNTB1, ANAPC11, KLC2, CPT1A, CXCL1, HMGA2, ZNF654, BRMS1L, GTPBP8, C1QL1, TBP, MED18, SLC66A2, UST, GNG5, DENND5A, AXL, POGLUT2, CNKSR2, ASF1A, RNF126, PIK3C2A, JAK3, FBXW2, DERA, EIF6, RTKN, CEP20, UBXN2A, SCAND1, NDRG1, HACD2, NPHP1, STK17B, SLC39A4, IBTK, TRIM37, ATF4, TRPT1, PPP1R16A, RAP2B, SEC22C, EAF2, NUDT4B, SRGN, PAK2, CENPF, ARFGAP3, GALT, DCPS, PYGB, USP46, POLR2I, TMED9, C16orf95, DCAF1, CDKN1A, PHKG1, RPP21, TRMT112, LRPAP1, ABTB1, PHGDH, SECTM1, AMIGO2, FUS, CABYR, LRFN4, TMEM43, MED30, TSPAN3, TOMM34, HAUS6, ID3, RESF1, DDX5, GRHPR, SQOR, RAB38, RAB1B, KIF14, NUDCD2, EXOSC5, VIPAS39, PAF1, ACO2, MED13, TMEM68, PRKAR2A, WRAP53, CP, TLE3, RPN1, RPL22, YIF1A, APLP2, EMP2, CBR1, TLK2, SYT12, NUP43, PTAR1, ZFP91, IPMK, SERPINF2, E2F2, NOTCH2, PDLIM7, RAVER2, RPS19BP1, ZFYVE16, FRS2, RPL37, PIP4P1, CMC1, TMEM116, TAF8, UBE2V1, ULBP2, HES1, MFSD12, C1orf53, TMTC3, SLC9D1, COA6, FTH1, PSMG1, GNAQ, MYO1C, H3C3, SPIRE1, ADNP, EPB41L4B, GLMN, HEXA, LNPEP, ADGRG6, CUTA, FOXJ2, KTI12, AGBL3, CYB561D2, PARP3, DMKN, MLLT11, PIK3R3, PTPN20, ACOX1, AMOTL2, CTDSP1, CNOT1, ULBP3, CEBPA, VPS13A, DDOST, UPRT, TFAP2C, NFYC, TRAF6, PRR15, PDGFA, CDT1, COL12A1, PCYT2, NFIL3, PIGBOS1, NUBPL, LRRC58, ZNF837, CCDC163, CENPB, DDX19A, SESN3, WDR83OS, KRT17, EIF4E2, GCLC, PTBP1, LOC102724594, PEMT, PSMD12, DDX56, SPAG1, HEY1, NME2, CXCL8, SAPCD2, TWSG1, MAP6, GRSF1, FES, VAMP2, TMOD1, AMH, TIA1, PPME1, CLINT1, USE1, KIAA2013, ATL2, SCPEP1, SLC16A4, MRPS35, LYPLAL1, DROSHA, ADRB2, RRAGC, TPGS1, ADO, ZNF12, LGALS4, GPKOW, NT5M, DENND11, CALU, HNRNPH3, CFAP206, ARAP2, SERPINE2, RPS2, CREG1, TNFSF9, HYPK, CYP51A1, SNX1, ANAPC10, BCL7B, ALYREF, TDRD7, S1PR2, RAD52, SAP30L, DDC, AHCTF1, RPL38, HSPA1B, LAMC2, ITIH5, CYTH1, MARVELD1, DRG1, SRBD1, ARHGAP5, THTPA, CDC42, CD63, PNKD, USP47, NCSTN, SPATA2L, BCKDHA, NPLOC4, SF3A2, MYBL2, PIP4K2C, ERGIC3, DTX3L, MIMS2, FSTL4, MBNL2, UXS1, ZNF25, CSTB, AKR1B15, WWC3, PXMP4, RAB35, TPI1, KLHL9, ZPR1, ATP6V0B, MRPS25, PAIP2, KIF1C, MTNAP1, MED29, LDHB, PPP2R5C, RLIG1, LGALS8, RC3H2, ZC3H3, AKT3, DNAJC14, QTGAL, MIDEAS, TRAPPC2, FANCD2, AP1M1, CPPED1, UQCC5, AGT, IL6ST, CCN3, DPP7, UBE2I, RRS1, ANO6, TFB2M, PCNX1, ALAD, SLC29A4, GLP2R, FKBPL, CNTLN, SMAD5, RPS6KA6, ANGPTL4, ERLIN1, CARD8, HGS, FNIP1, TRIM38, PRPS2, USP5, TSEN15, NOL4L, DENND4C, HSF1, NLN, LMF2, ZBTB18, CBFB, ATG101, FAAH2, MRPL9, LGR6, CMBL, NR6A1, PCCB
